Source: Rummagene, which extracts columns of genes from supplementary tables. Genes are given as human symbols even where the study used another organism, and not in the table's order.

Genes (7): BCAN, CHI3L1, CST3, DLL3, HILPDA, SOX2, STMN2
Column: supplementary_table_s1-s13_bbaf037.xlsx-Table_S12-Unnamed_1

Genes (7): ADM, ANXA2, CD24, DLL1, OLIG2, PLP1, S100B
Column: supplementary_table_s1-s13_bbaf037.xlsx-Table_S12-Unnamed_2

Genes (6): ANXA1, DDIT3, GPR17, RND3, SLC1A3, SOX4
Column: supplementary_table_s1-s13_bbaf037.xlsx-Table_S12-Unnamed_3

Genes (6): CD44, FIBIN, HEPN1, NDRG1, NSG2, TUBB3
Column: supplementary_table_s1-s13_bbaf037.xlsx-Table_S12-Unnamed_4

Genes (6): HERPUD1, HES6, HOPX, LHFPL3, TUBB3, VIM
Column: supplementary_table_s1-s13_bbaf037.xlsx-Table_S12-Unnamed_5

Genes (5): DNAJB9, MT2A, MT3, OLIG1, TAGLN3
Column: supplementary_table_s1-s13_bbaf037.xlsx-Table_S12-Unnamed_6

Genes (6): C1S, DCX, NEU4, PSAT1, SPARCL1, TRIB3
Column: supplementary_table_s1-s13_bbaf037.xlsx-Table_S12-Unnamed_7

Genes (6): ENO2, MARCKSL1, MLC1, NAMPT, NSG1, SCRG1
Column: supplementary_table_s1-s13_bbaf037.xlsx-Table_S12-Unnamed_8

Genes (6): AKAP12, CD24, EFEMP1, ELAVL4, GFAP, OMG
Column: supplementary_table_s1-s13_bbaf037.xlsx-Table_S12-Unnamed_9

Genes (6): APOD, C1R, FABP7, MLLT11, SQSTM1, STMN1
Column: supplementary_table_s1-s13_bbaf037.xlsx-Table_S12-Unnamed_10

Genes (5): BCAN, MT1X, SIRT2, SOD2, TCF12
Column: supplementary_table_s1-s13_bbaf037.xlsx-Table_S12-Unnamed_11

Genes (6): ATF3, BEX1, IFITM3, PON2, SOX11, TNR
Column: supplementary_table_s1-s13_bbaf037.xlsx-Table_S12-Unnamed_12

Genes (6): NAMPT, NREP, OLIG1, THY1, TIMP1, TMT1B
Column: supplementary_table_s1-s13_bbaf037.xlsx-Table_S12-Unnamed_13

Genes (6): FNBP1L, MAP2, NRN1, PHYHIPL, SPARC, SPP1
Column: supplementary_table_s1-s13_bbaf037.xlsx-Table_S12-Unnamed_14

Genes (5): A2M, FXYD6, GATM, SLC2A1, TAGLN3
Column: supplementary_table_s1-s13_bbaf037.xlsx-Table_S12-Unnamed_15

Genes (6): BNIP3, NKAIN4, PTPRS, RAMP1, S100A11, STMN4
Column: supplementary_table_s1-s13_bbaf037.xlsx-Table_S12-Unnamed_16

Genes (6): DLX5, LGALS3, MLLT11, MT1X, PLPPR1, PMP2
Column: supplementary_table_s1-s13_bbaf037.xlsx-Table_S12-Unnamed_17

Genes (6): AQP4, INSIG2, NPPA, PTPRZ1, S100A10, SOX4
Column: supplementary_table_s1-s13_bbaf037.xlsx-Table_S12-Unnamed_18

Genes (6): BCAN, DBI, FN1, IGFBP3, MAP1B, VCAN
Column: supplementary_table_s1-s13_bbaf037.xlsx-Table_S12-Unnamed_19

Genes (6): DBI, EDNRB, LGALS1, MEST, PPP1R15A, RBFOX2
Column: supplementary_table_s1-s13_bbaf037.xlsx-Table_S12-Unnamed_20

Genes (6): ASCL1, IGFBPL1, PMP2, PTPRZ1, S100A16, VIM
Column: supplementary_table_s1-s13_bbaf037.xlsx-Table_S12-Unnamed_21

Genes (6): BTG2, CLIC1, CLU, CNP, PLOD2, STMN1
Column: supplementary_table_s1-s13_bbaf037.xlsx-Table_S12-Unnamed_22

Genes (6): DCX, GBE1, JPT1, MGST1, PMP22, TNS3
Column: supplementary_table_s1-s13_bbaf037.xlsx-Table_S12-Unnamed_23

Genes (5): ATP1A2, LIMA1, NXPH1, RCAN1, SLC2A3
Column: supplementary_table_s1-s13_bbaf037.xlsx-Table_S12-Unnamed_24

Genes (6): CA10, DPYSL3, FTL, JPT1, S100A16, TAGLN2
Column: supplementary_table_s1-s13_bbaf037.xlsx-Table_S12-Unnamed_25

Genes (6): HEY1, NPC2, PCDHGC3, PFN2, SEPTIN3, WARS1
Column: supplementary_table_s1-s13_bbaf037.xlsx-Table_S12-Unnamed_26

Genes (6): CNTN1, ERO1A, PCDHGC3, PKIA, SCG3, SERPING1
Column: supplementary_table_s1-s13_bbaf037.xlsx-Table_S12-Unnamed_27

Genes (6): ATP1B1, MYT1, SCD5, TCIM, TTYH1, XPOT
Column: supplementary_table_s1-s13_bbaf037.xlsx-Table_S12-Unnamed_28

Genes (6): CHD7, DYNC1I1, EMP1, HSPA5, NDRG2, P2RX7
Column: supplementary_table_s1-s13_bbaf037.xlsx-Table_S12-Unnamed_29

Genes (6): ADGRG1, APOE, CADM2, CD200, GDF15, PRCP
Column: supplementary_table_s1-s13_bbaf037.xlsx-Table_S12-Unnamed_30

Genes (6): ANXA2, ATP1B2, CTSB, SNAP25, TTYH1, TUBA1A
Column: supplementary_table_s1-s13_bbaf037.xlsx-Table_S12-Unnamed_31

Genes (6): AGT, C3, EPAS1, FGF12, PAK3, PCBP4
Column: supplementary_table_s1-s13_bbaf037.xlsx-Table_S12-Unnamed_32

Genes (6): ETV1, LDHA, LGALS3, NDRG4, PACC1, PLTP
Column: supplementary_table_s1-s13_bbaf037.xlsx-Table_S12-Unnamed_33

Genes (6): GPM6B, KIF5A, MT1E, NEU4, P4HA1, SHD
Column: supplementary_table_s1-s13_bbaf037.xlsx-Table_S12-Unnamed_34

Genes (6): EMP3, F3, FXYD6, SERTAD1, TNR, UCHL1
Column: supplementary_table_s1-s13_bbaf037.xlsx-Table_S12-Unnamed_35

Genes (6): AMOTL2, ENO2, PFKP, RAB31, RNF13, SERPINA3
Column: supplementary_table_s1-s13_bbaf037.xlsx-Table_S12-Unnamed_36

Genes (6): ACTN1, DBN1, KIF5C, PGK1, PLPP3, RTKN
Column: supplementary_table_s1-s13_bbaf037.xlsx-Table_S12-Unnamed_37

Genes (6): ANXA5, DDAH2, EGLN3, GPM6B, HIP1, PRDX6
Column: supplementary_table_s1-s13_bbaf037.xlsx-Table_S12-Unnamed_38

Genes (6): ABAT, IGFBP7, LMF1, SLC6A6, TSPAN7, TUBB2A
Column: supplementary_table_s1-s13_bbaf037.xlsx-Table_S12-Unnamed_39

Genes (5): ALCAM, CA9, ELAVL4, LBH, SERPINE1
Column: supplementary_table_s1-s13_bbaf037.xlsx-Table_S12-Unnamed_40

Genes (5): GRIK2, MGP, PLAAT1, RPL21, TCF4
Column: supplementary_table_s1-s13_bbaf037.xlsx-Table_S12-Unnamed_42

Genes (5): BCAS1, CLIC4, GNG3, SERINC5, TRAM1
Column: supplementary_table_s1-s13_bbaf037.xlsx-Table_S12-Unnamed_43

Genes (5): GFPT2, NFIB, RAB31, TSPAN13, UFM1
Column: supplementary_table_s1-s13_bbaf037.xlsx-Table_S12-Unnamed_44

Genes (5): ASNS, DPYSL5, ELMO1, GSN, PLLP
Column: supplementary_table_s1-s13_bbaf037.xlsx-Table_S12-Unnamed_45

Genes (5): CRABP1, FABP5, GLCCI1, GOLT1B, NNMT
Column: supplementary_table_s1-s13_bbaf037.xlsx-Table_S12-Unnamed_46

Genes (5): ANGPTL4, DBN1, NLGN3, SEZ6L, TUBA1C
Column: supplementary_table_s1-s13_bbaf037.xlsx-Table_S12-Unnamed_47

Genes (5): GJA1, LRRN1, NFIX, SERINC5, SLC39A14
Column: supplementary_table_s1-s13_bbaf037.xlsx-Table_S12-Unnamed_48

Genes (5): CDKN1A, CEP170, EPB41L2, SEZ6, TNFRSF1A
Column: supplementary_table_s1-s13_bbaf037.xlsx-Table_S12-Unnamed_49

Genes (5): BLCAP, GPR37L1, HSPA9, SOX11, WWTR1
Column: supplementary_table_s1-s13_bbaf037.xlsx-Table_S12-Unnamed_50

Paper: PMC11775472
